Paper: PMC13337093
Source: Rummagene, which extracts columns of genes from supplementary tables. Genes are given as human symbols even where the study used another organism, and not in the table's order.

Column: ADVS-9999-e76293-s001.xlsx-Supplemental_Table_3-Unnamed_2; ADVS-13-e76293-s001.xlsx-Supplemental_Table_3-Unnamed_2
Genes (133): RPP25, RPL6, PARP1, GLYR1, ANKRD50, FMR1, DDX41, FAM114A2, PUF60, XRCC5, STK11, PSMC1, BBS5, FUS, RTCB, FAXDC2, KRT6B, PSMD2, SNW1, BSDC1, GALNT2, KRT9, WDR77, EEF2, UBAP2L, IGF2BP3, FIP1L1, TCP1, LIMA1, CCDC42, G3BP2, NOC4L, KRT16, ZDHHC20, SYAP1, MAD1L1, DDX21, CTR9, CCT6B, PPM1B, EWSR1, KRT10, LSM14A, KIF11, ZC3H15, NLRP2, KRT5, CSN2, PRMT5, LARP4, ENO1, DNAJC7, STK38, ILF3, EIF3F, KPNB1, KRT14, FMO1, SYNCRIP, DDX17, NOP56, SERPING1, IRS4, CCT3, H3C1, GCK, CCT6A, WBP11, DHX9, DDX1, KRT2, LTV1, NUP62, CAPRIN1, EIF4A1, IGF2BP1, NONO, USPL1, KPNA2, DHX15, CEACAM19, RIOK1, PRPF31, TAF15, PTBP1, CCT8, CENPE, MCM5, KHDRBS1, HSPH1, MFAP1, ALB, WASHC5, GNL3L, GNL3, TSLIG3A, PABPC4, U2AF2, SART1, CCT4, UBA2, ARG1, SFPQ, H3C15, EIF4B, EIF3D, S100A9, EI24, AKAP8L, MYH10, CDC5L, TMCO1, GBP1, PARPBP, CCT7, RCC2, HSP90AB1, BCLAF1, PLEKHA6, LARP4B, S100A8, GZMB, PIP, MYH14, NSF, HRNR, NUCLEOLIN, HSPD1, MYH9, KRT1, DHX40, CALML5, SF3B3
